Paper: PMC10882747 (part 1 of 2)
Source: Rummagene, which extracts columns of genes from supplementary tables. Genes are given as human symbols even where the study used another organism, and not in the table's order.

Column: 40104_2023_984_MOESM2_ESM.xlsx-S12-Unnamed_12
Genes (2106): AGO3 CACUL1 CNOT1 TTLL11 LRP2 SEPTIN7 JAKMIP2 KLHL3 ZC3H18 ITGB1 TRAK2 CLIC5 DNAJC5B SLC24A3 MED17 SLC16A10 PRICKLE2 PRKCE ANO6 ADH7 HK3 CERS4 PLAAT3 CDK8 NLGN1 HOMER2 POMGNT1 KIAA0513 STK38 PTPA STXBP4 LMNTD1 KMT2A THSD4 SH3KBP1 TDRD7 PPM1L PTPN14 CLCN3 PSD3 OPCML EVA1A CAP2 MKLN1 RGS6 PLIN4 C17orf67 PAH ZMYM5 RGL1 ARFGEF3 KIF13B KCNN2 RHOBTB3 PDLIM5 PREX2 ILRUN FRK ADAM23 RAD54L2 LARS1 C14orf39 GAS7 SPDYC DNAJC2 SMIM34 TRNAU1AP DNAJC3 SYBU WASHC3 NUP98 SCN11A DYRK4 SYT1 CDKL1 ADARB2 CACNB4 GADL1 LHFPL4 ADAM19 MS4A13 AGPS RABEPK SNX14 KPNA6 ANKS1B CEMIP2 PIK3R6 LAMC3 CRACDL LURAP1 COL24A1 BBS9 MGAM2 TRIM67 SMAP1 TRRAP EIF2B2 MED27 SWAP70 SNX10 TMTC2 ECT2L PAGR1 TMEM47 SVOPL PHF13 SFMBT2 MITF CLRN3 PLCH1 PAK2 MAP2K5 IRAK4 IFT80 ZNF532 SCN7A SAMD8 MTA3 TAOK3 HNF4A RPSA USP8 REEP1 GUCY1A2 AVEN PRDM15 PDK3 CERK PTPN13 FAM13A DYM CD109 CDK6 UTRN AGTPBP1 SRGAP1 GRM5 CNKSR2 PAQR8 SYT9 RGS21 PPP2R2A MTCL1 DLAT MYO1H XPR1 LRMDA TNS3 EIF2B3 ADCY5 THRB GRIA3 SPON1 AFF1 CTCF CHST8 NRAP ASAP2 ARHGAP23 PBDC1 EPM2A SANBR PLEKHH1 EPHB2 TNIP2 SLIT1 OBSCN GOPC SOX5 KCNMB4 SCN3A SDC2 HERC5 MRPL3 FRMD3 RABEP1 AGL QTGAL RIBC1 CARS1 MGAT4D C12orf56 ZNHIT6 ZNF521 CHST7 TSPAN15 ZNF536 RXRA DAPK1 LRRC52 CYP2E1 TMEM154 LHPP MTUS1 LRBA TRPM8 SGIP1 CA10 COL4A1 TRIM35 NAV3 GPC3 CDKL4 CC2D2B FAM114A1 BCKDHB RAB7A NRP2 CFAP46 FERMT1 NR5A2 RAB40B PIR MLF1 CDH1 ANO1 PARP16 KIAA1958 OPRM1 ERMARD DPYD APBB2 ECHDC1 ANKFY1 MAN2C1 SIK3 GIPC2 NEURL4 GPRASP2 CLSPN RIMS2 COL5A1 KIAA0825 ARHGEF28 ELOVL7 PITPNM3 TMEM181 SLF2 ATP2B2 CERKL CNBD2 M6PR SH3BP5 DACH1 PEX5L TTLL1 SPATA1 ASB18 EDARADD CCDC73 BOLL MGAT5 DLGAP4 NAALADL2 ELMO1 XKR4 LRRC1 ADGRB3 PI4KB FAM120B TNXB FKBP5 SLC22A16 CLCA1 NOL11 SGCZ MED7 VTA1 SLCO1C1 SLC30A5 TRHR ITGB5 VNN1 ZNF362 PUS7 MAP3K20 GLRA2 SV2B CFAP54 CPB2 SLC38A4 HS6ST3 PRMT3 CMKLR2 CREB5 GANC B4GALT6 SLC35D2 MLLT10 PTPRQ ZNF638 COL6A5 RASGRF2 MAML1 ARSB FAM133B LPGAT1 HHAT FBXO16 CNGB3 CSTF3 INPP5D TRARG1 NTM AFAP1L1 TTC4 TMOD2 TTC3 KCNU1 NLRC5 KCTD9 UBE2G1 SNX7 MCMBP OAS1 CLEC16A YIPF1 ASPH KCNQ3 IKZF3 DCT OAS2 EHBP1L1 KIF3B ZNF385B OPA3 PLEKHA5 P4HA1 BTRC ANKRD17 ZCCHC17 DHX32 TPCN2 SLC35D1 ITGA9 SCD5 RCBTB1 CDCA2 BTAF1 LGMN PAPPA2 TRPM1 DIAPH1 MEIS1 ENTREP2 HACL1 JAZF1 UBN2 DPY19L1 MMP24 PBX4 PDE4D MTHFD1L SPTLC3 GPN2 GLP1R HECW2 ATXN10 LRGUK CRMP1 MSH3 FARP1 TANC2 GLIS1 IPPK KIAA0586 SLC25A48 LTN1 PDZRN4 LONP2 XPO6 PLXNA4 DOK5 DLD CYLC2 PPP3CC UST JMY FOXJ2 GNB4 PCBP3 H6PD PLG IHO1 EFCAB10 ABLIM1 SKAP1 SLC39A9 GREB1 COMMD1 TMPRSS15 APBB1IP CAB39 MAPK10 TERB1 CNBD1 UVRAG SLC1A2 ACADSB VANGL1 LMTK2 TOM1L1 UNC5D CDH8 TMC2 ALCAM ITGAM PCYOX1L CEMIP ARAP1 CDH12 DRC11 RNF220 FGGY HMCN2 MUC13 ACAD11 TBCB NME5 PDSS2 BRCC3 TCF7L2 RPN1 CDKL3 STAC CATSPER1 VAT1L CHSY3 TAFA2 EEA1 SF3A3 EXOSC7 SEMA3C MRE11 FAM135A SNU13 PACRG SLC39A11 NEK7 CD5 FADS2 PPM1H FAM117B DNAJC6 SLC23A2 REV3L WDR49 EVC2 OVOL2 TRMO INTS7 COL28A1 FAM20A IQGAP2 MSI2 CAMKMT RYR1 PIP5K1B AFF3 AK5 CEP85L CDH4 SLC7A5 C2 GXYLT2 ANKRD11 LRCH1 KCNH7 ESD SORCS3 GPRC5A SBF2 GRM8 PRR16 STK32B PLA2R1 TESK2 EPHA4 NOL10 TSNAXIP1 DLEC1 BRINP3 FAM91A1 TMC7 TTLL7 TBC1D8 P2RX7 PRRG1 TMEM150C FBXO38 DIAPH2 KMT2C SLC2A13 POU2F3 ZNF577 XPNPEP3 OR6C2 PPA2 SUN3 CACNA2D3 WWC2 ITGAE RORB PTPRN2 TRAF5 ZBTB5 RBKS HNF1B SHC4 ERC2 TMEM164 PLCB1 RNF34 NTRK2 KIF26B NOD2 C1orf146 PALS2 POLR2B ABCD3 COLGALT2 LNP1 CRPPA DTL CERS6 CLCC1 BCL7A DMXL2 GRB14 SLC25A15 MGA PARD3B ZPR1 AGBL3 OSBPL11 TTBK2 SLC26A9 ARB2A XIRP2 GMPR2 PIEZO2 KIAA1549L B4GALT7 DDX4 SLC15A1 IL18 SLMAP DAB1 WDPCP FCRL6 ATL3 NDRG3 SFXN5 ALG9 ZP2 RUSC1 ANKRD6 PCDH9 VPS13B ABLIM2 SDC1 AKAP12 FAM20B ARSG ABCC3 C16orf78 ARPIN DIP2C TPST1 OXCT1 PPME1 NDE1 STPG1 GRAMD2B CPA6 CRTAP ABHD2 RANBP6 EIF4E3 SCARA3 PARP8 GFOD2 ZDHHC14 TBC1D19 TOGARAM2 YIPF4 GPHN APC NAA60 RALYL DNER XYLT1 RABIF TUBGCP5 ASCC3 GRHL2 TUSC3 MYO18B NTN1 RHOH ATP5F1C MIB1 CAPZA2 CACNA2D1 ATP2B1 NAMPT RUNDC3B ANKRD13C IARS2 CFAP99 SPEF2 TMPRSS3 WDR76 SLC5A9 PARD6G BRINP2 DNAH6 SOX30 ASIC1 GLYAT SYCN CARD11 ITPK1 ZC3H12B SNRNP40 GPD1L LIMA1 ACSL5 SETD5 DIP2B FSTL5 CPQ TTLL9 DSTYK OSBPL8 CFAP20DC ARSD RB1 ZFPM2 LYRM4 OLA1 SPTA1 DRC10 CDK15 DKKL1 BICD1 ABI1 DOCK8 GALR2 LAS1L FHIT BIRC6 ZNF510 TPX2 ADGRF3 EYA3 ATXN1 USF3 GSR ZCCHC4 FBXO36 CNTNAP5 SPAG16 STRAP METTL6 NCAM1 GORASP2 PLEKHA7 RYR2 PHAX IPO9 ELN HIP1 DCAF6 NOL6 UBE3C RAB6B ATP6V1A CHMP2B CRB1 CPPED1 BORCS5 EYA2 BLTP3B STK24 OGFRL1 RBFOX2 VPS39 SORCS2 CDH22 ENOPH1 RFT1 AUTS2 TAF1B ST8SIA1 EVL DSCAM PPP1R12A NFE2L3 MROH5 PLD5 ESYT2 PDGFD SIPA1L3 ASIC2 CPZ DYSF CPNE8 NBEA OAF PTGES3L RPH3A OSBPL10 NYNRIN PRKACB MCTP1 DAP SGCB GALNTL6 RASGRP1 PARVB ADD3 MOB3B HUNK HIPK2 SPAG1 GNAL RGS7 GPC4 CPNE4 TTC17 ZZZ3 NFE2L2 POLR1E CFAP299 DGAT2L6 SLC39A12 MEGF11 PTDSS1 GRAMD1B ZMYND11 HTT BCR ACAT2 MRPL45 KCNAB2 RBM19 C5 NXPE3 IFT81 HS6ST2 CDH13 PSMB1 MB21D2 SVOP MYH11 PRKD1 PIH1D2 GABRR2 RFFL TRIO POLR1A COL6A6 NTF3 DNAH11 TNFRSF21 NPC1L1 LRRC63 JAM2 AMBRA1 LRFN5 CTDNEP1 PAPSS1 RIGI ARSJ HIBADH COLQ ELP4 NRXN3 SMYD3 MYO5C SEPTIN11 RNF111 AKT3 ZNF404 SYNE2 MME SLC25A12 CDH6 CCDC93 CLIC6 NRG4 CNIH4 G3BP2 CACNA1S NTNG2 SLC6A15 NEK11 TAFA1 AFF2 CDH10 DDX46 TRDN KCNQ5 INTS6L PIEZO1 ADGRF1 PPP2R3A GINS3 CGNL1 NALCN NUP214 BUD13 LIMD1 PDIA5 ARMH3 HAO1 GMDS MAP2K2 MCTP2 ZMAT2 PDE11A ANKRD28 C7orf57 MAGI3 TRPM3 NCK2 SLC7A2 RPS6KA5 OPA1 CCDC57 EPB41L4A EPHA6 HMCN1 LRRIQ3 ITFG1 KCNMA1 FTO TRMT1L LAMB4 CDC14A COL4A5 GRK7 BRAP GHITM CPSF2 ABCA13 FAAP100 IFT56 GARRE1 SYCP2 DGKB HLCS VWF ANO4 AIMP1 ACTR5 FHOD3 BRINP1 TNFSF13B DNAH9 LRP1B PAK5 APTX ATP10B SIL1 ANTXR1 ADAMTS3 GABRB1 STRADA ERI3 NKAIN2 CCDC141 SYNE3 OSGIN2 FANCD2 FBXO10 KIF16B HADH SAXO1 SCUBE3 SLC30A7 WDR72 STAG1 SYTL5 MAGI1 OSBPL6 TMEM132C TMEM163 XKR6 EFHB VPS37A NEK6 SPSB4 SMOC2 DIAPH3 ZNF804A KIAA1217 GDAP1L1 CSNK1D DCHS2 WDR35 ASCC1 KCNJ6 PTPRG MYT1L ITSN1 THBS2 ELOVL6 OSGEPL1 SRP68 SMIM7 MAP4K4 UNC80 PHF8 GOT2 MFHAS1 BLVRA SUSD4 POMP SMAD9 LYPD6 C1orf185 RDH11 MELK SHISA9 TTC12 XKR8 PLEKHA6 MALRD1 OTOF CYTH4 HSPA12A ADAMTS16 MGMT IFNLR1 ITCH NTN4 R3HDM1 KLRG1 NAV2 CLDN2 TOX2 TENM4 NR2C1 TP53BP2 OXR1 MGAT4A PRDM5 SLC25A31 KRT20 TRAK1 FAM120A CEP350 STRIP2 SHROOM2 NAA25 GNAQ NUP155 RAB3C KRT7 TRPC4 TRAPPC9 RC3H2 NRXN1 SEPTIN1 FRYL VAV2 SLC44A5 CUL1 ATP7A SGK3 SUSD1 WNK3 SERINC5 FPGS POU6F2 TENM1 NSUN6 NRDE2 LRP11 HELB LIPC AQP11 MAP6 FBXL20 CEP131 SUDS3 LAMA1 GABRB3 DNAH14 SNTG1 ZMAT3 STOX2 STAT2 MED12 C12orf75 XYLB SLC51A MAN1A1 MARCHF10 FSD2 TNRC6B CHCHD6 NEB PPEF2 GRID2 RFTN1 GABRA3 MAP4 CFAP161 DRP2 TATDN3 ZW10 ADAMTS6 DENND2A LGR4 FBXO7 TUBD1 FRMPD4 KCNAB1 MTERF3 PDE7A VEGFC ATG10 NDUFAF1 NUGGC GRB10 PPP6R3 CYFIP2 ARMC2 MID1 GLI3 SUMF1 PADI4 ISM1 MTMR3 RGS17 UNC5C CMYA5 STAT3 RLBP1 ASIP COL13A1 KLHL27 EBF4 SCNN1B ZNHIT3 PEAK1 ATAD1 CDS1 POT1 LDAH RNF121 CHRNA5 CIZ1 SRD5A1 PALS1 CATSPERB RNGTT P3H3 CTBP2 ST6GALNAC5 TEAD1 PNLDC1 CADM2 CYP24A1 HPSE2 CLASP1 ZBTB37 LRRC2 ASNS MAP3K4 EFCAB13 MARCHF1 KATNIP AASS RTN4RL2 DRC1 ASXL2 ODAD2 METTL24 CAB39L FANCC SLC25A21 CAMK2G MAST2 IL27RA KCNH1 LCP1 SLC16A9 ALDH7A1 SPECC1 STAC2 MCCC2 UPK1B MAOB AKR1D1 ZRANB3 KIT ANK1 SNTB2 GRIN2C PRELID2 SLCO3A1 PRKG1 SPIRE1 NCOR2 TMEM132D DLG2 TMPO KCNG3 SEZ6L GSG1L RAB39A HIPK3 GLIS3 FGF20 PDE3B NOX1 MACROD2 MAD1L1 PLD1 AP4S1 IBTK CTNNA3 PPP1R9A COPG2 CACNB2 FOCAD CKAP5 FRMD5 PON1 SPOP TMEM50B TGS1 TNFRSF19 MAPKAP1 RCN3 HPS1 MEF2C GPAT3 HMBOX1 GLRA3 GALNT5 CDK18 KCNIP1 PELI1 ACYP2 SBSN RPS6KC1 KDM7A ITGBL1 FAF1 SLC35A3 TTLL5 DSCAML1 DRC8 KBTBD12 PDCD1LG2 FLNB MECOM LIFR ERG CDC123 SHC3 AADAT CDYL NFATC3 IPO11 ZNF354B SLC12A2 ZNF385D PPHLN1 PARD3 LOXL2 PXYLP1 PATJ CUEDC2 FBXL2 MX2 ACER3 IST1 RBPJ LMF1 SMC1A DYNC2LI1 ZNF18 GABRG3 KSR2 ELL ZNF596 WDR11 ASH1L DDX52 PTPRE OCLN VPS51 AGAP1 PTPN2 GRIK1 GPC6 MAPT AFMID PDGFRB PTX4 RANBP3 ACSL1 CADPS2 HPS3 XPO4 CDK19 ZNF644 EFNB2 ATAD5 DST PSMF1 ARHGAP24 SPHKAP ABLIM3 SRCIN1 ARHGAP27 KDM5B NELL1 BSPH1 IDE RETREG1 TACR1 CFAP61 SYT13 MTSS1 MCOLN2 SLIT2 PCCA ALPK1 NEK1 CCDC175 TRIM37 RETREG3 CAMK2D TARBP1 PHLDA1 FAM222B ARHGAP10 KCNMB2 CTIF GRK5 PRKN CALU RTN1 PRIM2 ABL2 FAM124A SCARB1 DOCK9 PLEKHG1 FHIP1A PLS1 ULK4 STAMBPL1 EPCAM AVL9 ITPRID1 AHCYL2 AMOTL1 DENND11 GPD2 NEDD9 PNPLA8 TTC28 EPSTI1 NAV1 DCDC2C ING5 TPD52 PPFIA2 SBDS GTSE1 JAM3 PSMD12 KLHL35 EIF3I FARS2 VSTM4 MKRN2 PPP6R2 PPP2R5E MATR3 ST8SIA6 WNK4 STOM LPP JAKMIP3 PLCXD3 ATG7 NUP210L CLPX IQCJ FAR1 MAMDC2 PPP6C ACE2 BANF2 RASA2 GAPVD1 MGRN1 SLC38A7 SUGCT PALM2AKAP2 CNIH3 TMEM71 RPS6KA6 CACNA1A TTC39B ITSN2 ERC1 CSMD3 PHF20 APOO MAP3K19 ENTHD1 ASAH1 RAPGEF4 ADCY2 JCHAIN IMMP2L ABCA4 LYRM7 PIK3C2A MDH2 MTHFD1 CA6 PLPPR1 EEF2K PTGFR AKAP10 DNAH10 KPNA1 GARS1 C14orf132 HHLA2 MYO5B COL22A1 IL10RB CLNK IL1RAPL1 LRRC9 CYSLTR1 DKK2 PRKCQ IL16 SLC20A2 CTNND2 SFMBT1 CD274 KIF9 DMD BCAP29 DHX37 PARM1 FAM133A WWC1 CABLES1 TPRG1 RALGPS1 TRIM44 SHROOM4 NWD2 LGALS3BP ATF2 CRISPLD2 ACP3 ATP2C1 SWT1 ODR4 SRBD1 DPP10 ARHGAP19 NKAIN3 C2CD3 RAB7B TFDP2 GABRB2 EBF1 RPRD2 LRRC39 DLGAP2 TUT4 CHD6 KYNU STXBP1 FOXJ3 SLK CREB1 UBR1 SHOC1 TBL1XR1 A1CF FUT2 CEP128 HS3ST4 PTPN1 GPR173 TNR HEPHL1 MLPH CRADD GCNT3 TBC1D10B ZSWIM5 FMN1 EPB41 HS2ST1 PTPRT CTPS2 MARK1 CDKAL1 SLC35F1 CAMK1D UGGT2 FANK1 CFAP45 XPO5 TMCO1 ADAM32 FRMD4A TBCE KIF3C STK33 SV2C UBE2R2 ZMAT4 SNX9 WDR64 PTGS1 CYP39A1 STXBP5 SLC13A1 SLCO5A1 VMP1 N4BP2 LOXHD1 SMURF2 GRIK3 TLL2 CLCN4 ATG2B ARHGAP44 SRR FAM193A NDUFS4 DOP1B ATOSA SUFU MYBPC1 TRAF3IP2 PAWR C10orf143 ADAMTSL1 PLA2G6 ARFGAP3 NAA15 ENOX1 GALNT17 PDGFC ACAA1 TBC1D31 PLCG2 BABAM2 TPK1 CRYBG3 TEX11 DNPEP CSNK1G1 COL21A1 PCDH7 ROBO2 FRAS1 EPHX2 GPC5 GNPTAB DLC1 EXOC6B KDM3B SRD5A2 KRT23 MBOAT1 NSD1 ITGA10 NTNG1 ZPBP SELENOI SEPTIN9 TNIK LHFPL3 PLAG1 THSD1 GABARAPL2 ATE1 CATSPERE NUPR1 CCDC171 CAT TMPRSS11A PANX1 NCALD UNC13C BANP CGA AGBL1 CLMB MKNK1 LRRC20 RAD51B RUFY2 SDK1 ANTXR2 PDE4B MFSD6 UBE2O RAD1 TBC1D5 ABCC8 NAP1L2 PIBF1 RNF141 SLC6A11 MPZL1 PKP4 EPC2 CENPI KANSL1L NPVF KRTAP21-1 SLC37A3 PDE8B ME1 CDC25B ARPC1B ETNPPL PTPN4 DIS3L2 ABCC12 PTPRR KCNH5 FRMPD3 PLEKHA4 TSPEAR TG PLEKHO2 RO60 ROR1 ZXDC DCLK2 AMPD1 RGS9 NCKAP5 ADGRF5 GRM7 BMPR1B SLIT3 FRRS1 PLA2G4A SDHB CCS DSG4 SF3B6 RGS12 CLMN EXD2 RHBDL2 KCNIP4 TLCD4 ADAM12 VSNL1 MEGF6 FBXL7 TMEM232 LRCH3 HOMER1 HPCAL4 SERPINI1 LGALS13 POLE EBNA1BP2 SETBP1 CA8 CFAP52 GAS2 WFDC1 PRPSAP2 ZCCHC7 DROSHA ADAMTS14 DNAH17 C3 SNX4 CYRIA RAB17 SLC7A7 MTUS2 ITIH5 IGFBP7 PIK3CB TMEM42 MRPS18C HCN1 NSMAF ANGPT1 CELSR1 TNC ARNT STRA8 UBE2A NETO1 COG5 ADAMTS12 EPHA10 PIP4K2A ADAM18 DCDC2 KCTD16 ABCG2 KDF1 ADGRD1 ALDH18A1 ST6GAL2 BACH2 PDE1C PDE10A SATB1 GCH1 WDR43 PHACTR1 EPHB1 NWD1 SCFD2 RIOK1 EIF4G3 TMEM245 MYBL2 JAK2 SGCD MERTK USP43 KITLG FRMPD2 RBFOX1 HECW1 THSD7B CORO1C DNAJC17 ATRN SPATA17 INVS MCC ELK3 SLC9A7 PKHD1 BTD CFAP263 SHOC2 TM2D3 NBN FAM180A SNX2 CLCN5 OTOA TINAG SCMH1 PPARG TMEM225B HTR4 SCLT1 EXTL3 EVC FANCI PHACTR4 MYO10 AP2B1 DECR1 PSTPIP2 MROH7 RBPMS PAN2 ABCB8 SLC15A4 GEMIN2 SMURF1 SMC3 TENM3 SEMA6D IGSF21 LNPEP TEFM SOX6 EIF2AK3 HESX1 SCAI ADAM28 UBE4A ZWILCH PSMC4 MTMR2 TMCC1 FCHSD2 SYT16 ACBD6 RASGRP3 VPS13C XKR5 CHPT1 ADAM33 SPINK5 EXOC2 CCBE1 KCNH8 CSGALNACT1 ITPR2 ABTB3 SCGB3A2 HDAC4 SORCS1 RPS6KB2 NDST4 IL1RAPL2 RAMP3 TTC16 DDHD1 WDR19 KCNK9 TBX19 USP22 USP48 SOAT1 FGFR1 TPMT PTGER3 CPEB3 ESRRG ZNF143 ADAMTS18 TNNT3 TNS1 MSRA SLC45A2 CCSER1 PTH2R WWOX SLC25A19 CPLX2 BPNT1 FSIP1 REC114 IL7 SUPT16H TBC1D22A MBOAT2 CSTPP1 GALNTL5 MED25 CYLC1 ABCC1 MRPL13 AIF1L DOCK4 IL6R ZMYM4 ARHGAP15 CACHD1 GPT2 VWA3B TRPM2 DOK6 AIG1 LRRC7 TBC1D2 TEX35 TEKT1 NPFFR1 CHEK1 EFNA5 RNF130 RACGAP1 ZNF793 TANGO6 ATRX NAF1 BAAT SCAPER ACTN1 VWA8 RGCC OPTN SLC44A1 DYNC2I2 LARP4 CFAP410 DPP6 ZMYND8 PRMT7 RNF2 FOXK1 RPTOR MSN ZHX2 NDFIP1 POLN AXIN1 MVB12B LDLRAD3 PLXDC2 PRLR PTPRK EFHC1 CDON HLA-DRA TINF2 PREX1 PIP5K1C PAFAH1B1 GTF2I PRKDC FGD6 MARS1 SLC7A9 GRIK4 ANKRD13D NALF1 RPN2 AGTR1 DOCK10 NXN ATP6V1C1 PCSK7 LMOD3 GPATCH2 CNTN1 NSF CASK ARID4B EDA LTBP2 SLC2A12 RRAGD PRKAR1B GEMIN5 ANKRD16 PKHD1L1 NBAS ABL1 MYO3B NEURL1 ARHGAP39 XRRA1 FHAD1 KATNAL2 PLCE1 CCSER2 VPS26C SPOCK1 RBMS3 CFAP91 SPOCK3 COL14A1 TRPM7 SOCS6 KBTBD6 AFAP1 CPT2 STPG2 ALG6 CPSF3 TBC1D32 ATXN7 ATG5 ADCY10 STK4 PMFBP1 PTPRM DENND1B PTPN21 NT5DC1 POP1 SPRYD7 CHMP3 CACNA2D2 CAMTA1 POGLUT1 TRMT10B BICDL1 MRS2 CDH2 PHKA1 TENM2 RPS6KA2 VPS54 RIPOR2 CDC42BPA TET1 MEI1 PITPNA FAM13B SYNJ2 OPHN1 QTMAN PRCP WARS2 DNAJC24 ST3GAL3 GBE1 OPALIN PPP2R2B MDN1 SYN2 TRABD2B KY BTBD7 FAM117A SPINK8 BTK SEC23IP DEUP1 ZBTB7C CAPN2 FNBP1 MPPED1 IK FOXP1 SMC1B MANEA ARHGEF37 RAI14 DEF6 GULP1 NCAPD3 SLC16A2 MARCHF4 SLC4A5 MAP3K13 PCDHB7 PRIMPOL PLCB4 NRG3 CDH20 DNAJC11 B4GALNT3 GRK6 SINHCAF ST8SIA3 DOCK1 TMC3 GLCE ADRA1B SLC26A2 PFKFB1 PRDM4 RBM38 ABCC6 TANC1 NAALADL1 SPAG17 STEAP1 ADGRG7 INPP4B FAT2 ST3GAL6 NDFIP2 TTC7B HENMT1 BCL2L13 TRIM13 SEC14L2 SHPRH HDX RYR3 NRCAM DOCK3 PDE4A SGPP2 PAAF1 DARS1 NOL4 STXBP6 APBA1 SLC22A15 VIPR2 TMEM92 TERB2 SNX31 HNRNPLL AKIRIN1 APH1B CLSTN2 MPHOSPH9 BMAL2 STIM1 TPD52L1 CCDC197 COL19A1 DTNBP1 FANCA PHACTR2 ERO1B MYO7A SYMPK CYB5R4 NSRP1 CAMK2B C5orf47 CHRNA4 ZNF622 TACC2 DNM3 SASH1 PRKD3 WDR70 PJA2 NEDD1 ADNP2 FBLN1 IFNGR2 MAGI2 STMN4 PTPN22 ZNF394 PDGFRL POLR2G SPNS3 OSBPL9 TMCO4 RIMBP2 TNRC18 DYNAP LRRC8C ARHGAP18 LGI2 TMEM138 JMJD1C GPR176 GPR39 CDH18 COL6A1 ZBTB16 PIK3C2G ADARB1 PSMA1 DOCK7 PACC1 MCF2L2 RAB3GAP2 OMA1 KTN1 AFG2A WDFY4 TBC1D22B CFAP69 CORIN CEP112 DNAH3 USHBP1 ZNF569 MMS22L CECR2 NPEPPS SAMD5 FER ABCA3 KCTD21 PCSK2 NEBL ADCY3 TMEM132B NARS2 GRM1 NEXMIF ATP2B4 ELAPOR2 CFAP77 BTBD9 MLH1 CNTN4 CENPP FAM135B KDM1B MYO1B TNFAIP8 HSD17B6 HSD17B11 PRORP DACH2 DMXL1 TGIF2 MTRF1 SNTB1 MTMR7 RAB27A RBM27 TPCN1 DTD1 SETDB2 ZFP1 ANKS3 LHFPL1 ZNF713

Column: 40104_2023_984_MOESM2_ESM.xlsx-S13-Unnamed_12
Genes (2049): CDH2 IPPK NAV2 HNRNPLL IGSF21 CC2D2B CENPI SEC23IP SNX14 LONP2 THSD7B WDR64 CPA6 ANKRD6 ABL2 ADCY5 ADAMTS14 ST8SIA6 DSTYK OPHN1 KCNAB2 COPG2 PBDC1 ESRRG SPAG1 ANTXR1 SBDS ANO6 RHBDL2 HDX TAOK3 FANK1 CDK6 ENTHD1 KATNIP CFAP91 SLC35D1 KDM5B CDH8 COL6A6 HACL1 FCHSD2 NTNG2 PIK3C2A STK38 KRTAP21-1 NR2C1 HECW2 TTLL5 SPAG16 FRMPD3 CYTH4 SHOC2 STRA8 XPO6 PDE4B ADAMTS16 IQCJ MTHFD1 ITPR2 PDE1C SNX2 CASK TENM1 NDST4 APBB2 ZMAT4 TFDP2 DOCK8 KCNH7 ATAD1 OSBPL8 CORO1C SUDS3 ZP2 PARM1 CYP2E1 VPS39 TAFA2 CLIC5 CPNE4 MTCL1 PRDM4 ATP2C1 TMEM154 PIK3CB TRAPPC9 PRR16 CACUL1 SRD5A2 APOO RNF2 THBS2 FARS2 SOAT1 SETDB2 PDGFRB TTC16 CNKSR2 PRKDC NRXN1 SPTA1 ZNF394 SLC6A15 FRK MARCHF4 MLLT10 ADAM23 PCCA CRMP1 ADCY3 CALU DNAH6 SLC20A2 PHAX DOCK7 ATG10 AIMP1 CYLC2 TPD52L1 PDZRN4 INTS7 ITSN1 MAGI1 STAT2 JAZF1 RUFY2 ST6GALNAC5 COL28A1 CNTN4 RPS6KC1 HERC5 ATP7A SERPINI1 TNFSF13B SPAG17 KIF13B ANKS3 STXBP5 SPATA1 FANCD2 TENM4 RAD51B PLAAT3 SPDYC MDH2 PLEKHA5 RBPJ MSRA TOX2 NELL1 ACTN1 PRKN CCSER1 ADRA1B CHRNA4 ZNHIT6 ARFGAP3 SUSD1 PRRG1 FAR1 GRIK1 SYCP2 HIP1 C12orf75 UBE2A CACNA2D2 ZNF385D OPTN ZNF713 VAV2 PRKG1 MTMR7 GPR39 PSTPIP2 METTL6 MYBL2 WDR35 DDHD1 AVEN PDIA5 CFAP45 PACRG PTGFR MBOAT2 MAP3K13 VPS13B CFAP263 INPP5D USF3 GMDS AMOTL1 BMPR1B KIAA0586 PPP6R2 CDH4 TINAG MROH5 CDH1 PARVB SFMBT1 OR6C2 MYO1H LOXL2 DDX52 RFT1 STOX2 TANC2 NDFIP2 EPHA6 TMEM232 ELOVL6 SLC2A12 EFNB2 GANC HENMT1 MTMR3 FGGY DLG2 DNAH9 PLCG2 SDK1 NFE2L3 ST8SIA1 LYRM4 ITPRID1 PAFAH1B1 PRCP DIAPH2 SFMBT2 PSMF1 GRAMD1B TRAF3IP2 CDH18 STRADA KIF26B AGAP1 GRIK4 CAMK2G FBXO16 KCNMB2 RBFOX2 MSN ATXN10 BCL2L13 HTT PDLIM5 ABI1 RIOK1 TMEM163 MTA3 LMNTD1 RAMP3 STK32B PRKD3 NEURL1 COL5A1 PDE4A BORCS5 PSMB1 TRMO SEMA6D FHOD3 GRHL2 ARHGAP24 BTAF1 NEDD9 KPNA6 POMGNT1 SCAI PJA2 SLC35D2 GHITM LRRIQ3 FAM114A1 MRE11 CSNK1D ME1 VWF DKK2 CDH20 GRB14 PIEZO2 WARS2 TRDN ERG NLRC5 ACBD6 TTLL9 IRAK4 CLMB DOK5 CLASP1 JAM2 ANTXR2 DYNC2I2 ADH7 DCDC2 SPOCK3 FOXJ2 ANGPT1 SEPTIN7 MANEA NAA60 B4GALT7 EYA2 KDM1B KY PHACTR4 DEF6 ZNF532 SLC39A12 SHPRH C17orf67 FERMT1 IFNLR1 SRGAP1 ST6GAL2 LRP11 EPB41L4A UBE4A WWC1 AASS FAM13A ADAMTS3 FAT2 LMOD3 CHD6 FLNB SNU13 RNF130 STRAP DRC8 CAMK2B SORCS3 FAAP100 CLCN4 SNX7 RGL1 OTOF ANKRD13D PRKCE GTF2I LNP1 KCNH8 EFHB RAB3C STXBP1 TACR1 GLYAT LRRC39 SYBU ELOVL7 DNAJC2 SV2B ZMYM4 QTGAL ITCH ST3GAL6 COLGALT2 ANKRD13C PON1 GCH1 PDCD1LG2 NTN1 DARS1 PBX4 FAM117A PLA2R1 ST3GAL3 GREB1 GCNT3 DLGAP4 IL10RB EPHX2 MITF CERKL TNIP2 KLHL27 THSD4 ATP6V1C1 NBAS AGBL1 RBM19 TRRAP NAA25 HUNK REEP1 SCARB1 RBM38 LHFPL3 DNAH10 CIZ1 NALF1 BCKDHB KATNAL2 NSRP1 PARD6G TBC1D22B NDUFAF1 SLC15A1 CLIC6 LYRM7 SLC38A4 ETNPPL ZNF510 VPS13C GRIA3 ASIC1 KMT2A ARPC1B CRPPA UNC5C NEK6 HS6ST2 CPEB3 SNX31 CHST7 KIF3C HNF1B GALNT5 PIR ZNF569 SDC2 CFAP54 DDX4 CDC25B MYO5C TGIF2 DYSF FAF1 GRM7 PTPN22 PPHLN1 PPEF2 LRRC52 TMPRSS3 TBC1D22A POLR1E C5 ASCC1 GPR176 NOL10 ABHD2 KPNA1 BANP DRP2 TET1 LIMA1 HHLA2 CHST8 KCNN2 ADGRF3 PHF20 PLEKHO2 CSNK1G1 SVOPL FGD6 NETO1 CNGB3 LGALS3BP SAMD8 EPHA4 GFOD2 GINS3 DDX46 RNF121 DIAPH1 KIAA0513 OAS2 ACADSB NT5DC1 SH3BP5 ACTR5 TERB2 PLCH1 GLIS3 KIT SYT13 RBFOX1 RUNDC3B TENM3 ELP4 KLRG1 NTF3 CERS4 PLIN4 CARD11 SPECC1 TNS1 RASGRF2 SRD5A1 RDH11 RPN1 BMAL2 ARSD CHPT1 DYM RO60 ZBTB16 IQGAP2 RABEP1 TNS3 SLC37A3 TMOD2 HOMER2 CDK15 CLSPN IDE SHROOM2 TUT4 SLIT1 TMEM245 SPEF2 SORCS1 SLC7A7 ITGA9 NCKAP5 BRAP BUD13 CFAP52 SLC30A5 CUEDC2 SGK3 LAMB4 NSD1 CFAP46 ITFG1 AGPS ITGBL1 PCSK7 AKAP12 TRAK1 MLH1 ADGRF1 IMMP2L GEMIN2 ESD CSGALNACT1 ACSL5 IFT81 MOB3B ZC3H12B EIF4G3 SMYD3 ARHGAP27 COMMD1 SLC26A2 SLC39A11 RASGRP3 LGR4 TEFM MTMR2 FBXO36 RXRA PLEKHG1 SLC25A48 CTNNA3 C5orf47 TMEM181 SLMAP MYT1L ZRANB3 FRMD3 XYLT1 KIF3B SH3KBP1 CHMP3 LAS1L CKAP5 GAS2 NR5A2 PPP2R5E SFXN5 TNIK C14orf39 RNF220 MYO10 VPS51 USP48 TPCN1 DIS3L2 VWA8 AGL TPST1 GAS7 PTPRG PCYOX1L MED27 MARK1 LRRC8C PRPSAP2 TACC2 TMCC1 FBXL7 QTMAN PLEKHA7 DNAH14 SNX9 BIRC6 TRAK2 KITLG RASA2 NDUFS4 CPNE8 MECOM NAP1L2 DNAJC3 PALM2AKAP2 ACAD11 JMJD1C C2CD3 CNIH4 ABCG2 PREX1 FAM135B LGI2 ZNF354B KIAA1549L TMEM132C SEPTIN11 HSD17B6 CAB39 RETREG1 MYO7A AADAT ARPIN MARCHF10 STIM1 MAGI2 CCDC57 SLC25A19 WDR49 SIL1 ACP3 CYLC1 EFNA5 ARB2A XPO5 ZW10 SLC1A2 FBLN1 TAF1B TUBD1 PDGFD CEMIP ANO1 PAH SANBR CPB2 ASB18 TSPAN15 ECHDC1 OAF PRIM2 COL4A5 PRIMPOL GUCY1A2 TDRD7 DMXL2 MIB1 TBC1D8 SIPA1L3 FPGS SGCD A1CF FAM133B RNGTT NAV3 PAQR8 PDGFC TTBK2 APBB1IP PPP1R9A RAB7A KIF9 DPYD ABLIM3 RGS7 FBXO38 OMA1 TARBP1 SCMH1 ATP10B IFNGR2 MTUS1 KIAA1217 ZMAT2 KCTD21 NKAIN3 ATP6V1A KIF16B AP2B1 GPC3 PARP8 CLNK PANX1 CDYL SPOCK1 MYH11 PTH2R LRRC1 POU2F3 SYMPK XKR8 ZPR1 SCLT1 P4HA1 GALR2 PTPN2 DTD1 PIP5K1C ADD3 PLEKHH1 SPATA17 MPPED1 TBL1XR1 MYO5B CNTNAP5 ISM1 UPK1B TMPRSS15 NRG3 ERO1B GABRB1 DGKB APTX SMIM34 RIBC1 NPC1L1 SELENOI CNBD2 TMCO4 CYRIA DSCAML1 ODR4 UBE2G1 DNAH3 VANGL1 EPC2 POU6F2 KANSL1L PPME1 SCARA3 SLC15A4 PLG PDGFRL ZPBP CATSPER1 DYRK4 SLC22A16 B4GALT6 DYNC2LI1 CABLES1 FRMPD2 DTL ARSG GOT2 DENND2A SPTLC3 KDF1 MAMDC2 TRIM13 LRRC63 DOCK9 PTPN1 CHMP2B CAPN2 NPVF P2RX7 EPHB1 SMC3 PHKA1 TUSC3 EIF2AK3 TRIM44 STMN4 R3HDM1 NYNRIN PPP6C ASIP RPS6KB2 ZBTB5 STPG1 SEPTIN1 PRICKLE2 FADS2 DYNAP CARS1 CCDC171 TRABD2B CNOT1 NOD2 OXR1 ZHX2 TPD52 ATL3 AFAP1 SNX4 MAPKAP1 SRBD1 SERINC5 HCN1 DLEC1 C1orf185 UBN2 EPB41 TTC3 JAKMIP2 AGO3 DIAPH3 PFKFB1 PTPRE FAM13B PRKAR1B LAMA1 EVA1A LRRC2 CEP131 CHSY3 KIAA1958 ABL1 ASAP2 AUTS2 NRCAM LIPC ANKRD17 NAA15 DPP10 PLA2G4A OXCT1 TEX35 RGS6 TRPM1 CTBP2 SLC13A1 SLC51A STK33 MAD1L1 LGALS13 SLC45A2 BRINP2 HS2ST1 LARS1 MED17 PATJ INPP4B CDS1 PARP16 TAFA1 FOXP1 PPFIA2 ULK4 POLR1A TRPM2 PRLR SLC6A11 C12orf56 LRP1B SLC25A15 SGCZ MGAT5 SCNN1B ADGRD1 ABCD3 DMD CDH13 PAN2 RGCC CUL1 NOL6 OCLN SLC39A9 ITPK1 DLGAP2 ZNF644 OLA1 KCNK9 ACYP2 CCDC197 NFE2L2 RAB7B GMPR2 TMEM132D GRM8 EXOC6B FARP1 JCHAIN PLPPR1 DCHS2 SLC23A2 TBC1D19 UTRN STPG2 NALCN GNB4 WNK3 PKHD1L1 CDCA2 PCDHB7 ASPH EBNA1BP2 NSUN6 CPPED1 VTA1 MEIS1 HPS1 ADAM28 ATOSA INVS CFAP77 XYLB SPRYD7 FTO ARHGAP15 ASCC3 VNN1 SKAP1 LDLRAD3 MAML1 RPSA PHF13 BCR SEPTIN9 PRELID2 EPSTI1 ZFPM2 NWD1 SIK3 IHO1 VAT1L GLP1R LPGAT1 MELK AXIN1 BICDL1 PLEKHA6 DOCK10 FRMPD4 FAM120A CAT LCP1 FBXO7 SRR HIPK2 RBKS CD109 SRCIN1 ZNF521 DNAH11 KRT20 GPD1L GPC4 GPT2 ASAH1 NAMPT TRPM8 CTIF NRAP LRBA PLEKHA4 ZNF596 RPRD2 GALNTL5 PHLDA1 DTNBP1 RTN4RL2 TLCD4 ATG7 PTGS1 WWC2 BABAM2 ENOX1 TMC3 CAMK2D PRKACB FRMD4A CAPZA2 PHF8 VEGFC POLN ARFGEF3 MTUS2 FBXO10 SGIP1 ATG2B RIPOR2 CLPX PPARG FNBP1 C1orf146 SLC25A12 TANGO6 FOXJ3 IL18 DKKL1 PELI1 IL7 SYNJ2 OPA1 RNF34 SPINK8 LURAP1 SHC3 KBTBD6 KCNJ6 LAMC3 ASXL2 APC RAPGEF4 KMT2C MED7 MGMT PAK2 TEKT1 TATDN3 MAPT GABRB2 IST1 GSR SLCO3A1 TPCN2 MARCHF1 ACAT2 CYP24A1 CACNB4 HSD17B11 DNAJC5B P3H3 BTBD9 DNAJC17 NCOR2 PEX5L GSG1L ZMYND8 XIRP2 HK3 BBS9 DOCK3 C16orf78 PSMC4 THSD1 CDKL1 CPSF2 OPRM1 OGFRL1 ZBTB37 SORCS2 CFAP69 MCC CTPS2 WWOX GXYLT2 PTDSS1 BTD ECT2L SYN2 ARAP1 FBXL20 CCSER2 CATSPERE SAXO1 TMEM50B ARHGAP39 ALG9 TRMT1L HEPHL1 RYR2 KSR2 GRK5 RPS6KA5 TUBGCP5 PCSK2 XPR1 NEBL DOCK1 PPP6R3 PDE3B TRIM67 MAPK10 BANF2 RGS21 SPIRE1 IFT56 AHCYL2 NPEPPS WDR19 PCDH9 PKHD1 PDSS2 PCDH7 DCAF6 FAM20B CA8 RORB IPO9 NUP98 GDAP1L1 RAD54L2 CRACDL TBC1D5 FAM124A H6PD SLC2A13 SCGB3A2 LMF1 TG MKLN1 TRIM35 COL21A1 ITGB1 RALGPS1 MYO1B IARS2 TP53BP2 MRS2 EYA3 TBC1D32 SLIT2 KYNU CORIN KCNH5 MLF1 RHOH VPS37A GEMIN5 PLD1 SYNE3 OSBPL10 AVL9 EEA1 SF3A3 RANBP3 KCNH1 MTHFD1L CAMKMT LRRC9 PTGES3L PTPRK NBN KCNQ3 RYR3 ADAM18 NXN KDM7A SNTG1 CADPS2 CDON PTGER3 MS4A13 TMCO1 SCN11A SMURF1 MRPL13 CDH6 ADARB1 RYR1 ARHGAP19 ADGRF5 MRPL3 RBMS3 C7orf57 MCCC2 CCDC141 IL1RAPL1 OBSCN RABIF KTN1 TGS1 COL13A1 TENM2 SPHKAP EBF1 WDPCP RAB17 COL22A1 CACNB2 ZNF793 GBE1 RPS6KA6 OSBPL11 PDE11A SNTB1 STK24 ELL MX2 SEC14L2 CRB1 AFAP1L1 MYBPC1 SLCO5A1 ZNF404 NLGN1 TRIM37 ZC3H18 CPT2 DIP2B EXTL3 DGAT2L6 LTBP2 MVB12B MGRN1 FAM91A1 ZCCHC7 PHACTR2 ZNF362 AQP11 CGA PTPRR FAM117B DRC10 CATSPERB AGTPBP1 NTN4 RUSC1 FAM180A SOCS6 RCN3 BSPH1 CEP85L PDE4D DHX32 G3BP2 NOL4 NSMAF EEF2K EDA MAP6 CEP112 CAP2 MARS1 CPQ GRAMD2B SINHCAF USP43 KCNQ5 DPP6 MROH7 RABEPK GRK6 OSGIN2 LPP PALS1 DNER SAMD5 LTN1 NUGGC SHISA9 CREB1 STXBP4 ACER3 JAK2 MBOAT1 TNFRSF21 ARHGAP10 C3 CCBE1 NTRK2 ADNP2 DRC1 PACC1 RBM27 BICD1 FHIT CNTN1 ATP2B4 CCDC175 KCNAB1 MALRD1 LRGUK CDH22 VSTM4 ABCA13 FAM120B DAP TBCE GNPTAB HS6ST3 TMEM47 USHBP1 TTLL11 SYTL5 CACHD1 NRP2 SV2C DNAH17 SMAP1 ASNS FBXL2 MCF2L2 MPZL1 MKNK1 AFG2A ADAM19 LRFN5 TESK2 RETREG3 PLS1 LRMDA ROR1 MGA HIBADH TPRG1 GTSE1 UST PIP4K2A CNIH3 BCL7A ZDHHC14 TMEM225B EXOC2 RAI14 IPO11 TBCB SPINK5 TTC28 UNC80 BOLL TRNAU1AP SUFU TTC17 ITGAE EXD2 ABCC12 GRK7 CFAP299 IL16 SLC4A5 LRRC20 ATXN1 BTK MKRN2 GAPVD1 OSBPL6 CLRN3 CCDC73 POP1 EVL COL6A5 FSTL5 ZNF536 ERI3 ELN SWT1 ABCC3 CD5 CRADD MME MCTP1 FER NDRG3 PNLDC1 GPN2 TNFAIP8 NAALADL1 IL1RAPL2 ENOPH1 ZNF143 MMS22L GPRASP2 CSTF3 GLI3 ADGRB3 GULP1 PRDM15 ABCC1 NEK11 SDC1 ZMYM5 UBE3C PRKCQ CMKLR2 MAP4K4 NDFIP1 HNF4A WDR76 ARSJ TRIO TMPO MEI1 DOK6 HESX1 SUN3 TTC39B ADAMTS6 RAB6B PTPN4 HECW1 NME5 WDFY4 C10orf143 MED12 PAAF1 PTPN13 RPN2 CFAP20DC NEK1 ZNF622 SLCO1C1 TRARG1 CACNA2D1 ABCB8 GALNTL6 GNAQ ZZZ3 MID1 ELK3 KLHL35 EIF2B3 TTC4 KBTBD12 DHX37 ITGB5 ALCAM SYCN KIAA0825 PTPRT NAALADL2 KLHL3 NEB FANCA ST8SIA3 ANKRD11 WASHC3 GRIK3 FRYL POLE FSIP1 PTX4 RLBP1 BAAT EDARADD SLC22A15 SCFD2 ABCC6 MAGI3 YIPF4 MEGF11 GLIS1 ZBTB7C OPCML ASIC2 CDK19 TINF2 KCNIP1 SLC7A5 RFTN1 ATP5F1C LYPD6 EPHB2 EPCAM NAV1 PAPSS1 RIGI TNFRSF19 PTPN14 CEP128 RAD1 EVC2 HELB PIK3C2G DSG4 KCNMB4 PDE10A CACNA1A ADAMTSL1 RB1 POT1 ITGA10 SUPT16H ALDH7A1 AIF1L TNC GRIN2C TLL2 XKR4 PCBP3 IK GPHN ARHGEF37 NAF1 CTNND2 SLC44A5 ARNT RHOBTB3 SYNE2 UVRAG RFFL MDN1 ARHGAP44 HSPA12A CFAP161 CTDNEP1 PLA2G6 SLC24A3 NUP210L SATB1 ANKS1B FHIP1A WNK4 CLDN2 TTLL7 PIBF1 EFHC1 CA6 NCK2 LHFPL4 VSNL1 TEX11 RGS9 PTPRM PPP1R12A MTERF3 ANKFY1 ING5 SLC7A9 SPSB4 SLC7A2 PITPNA ADAM33 PTPA MCMBP MAN1A1 CACNA2D3 CDKL4 RALYL CNBD1 AFF2 DNPEP MB21D2 PIP5K1B NRXN3 YIPF1 XRRA1 ACSL1 NEURL4 PADI4 SVOP PTPRN2 REC114 NFATC3 GARRE1 BRINP1 CAB39L ZXDC NEDD1 APH1B ZCCHC4 ABCA4 MSI2 TMTC2 CFAP99 NOX1 ADAM32 ENTREP2 SLC35F1 ATP2B1 MUC13 STEAP1 KCNMA1 STAT3 SMIM7 SGCB CCDC93 AFF1 LRCH3 SLC16A2 TPK1 AP4S1 UGGT2 SNTB2 SMC1B CADM2 AFMID HOMER1 GORASP2 CDK18 ROBO2 MGAT4A PPP2R3A CLCN3 RANBP6 TNXB SMURF2 THRB AMPD1 ERC1 MERTK SUGCT RACGAP1 SNRNP40 OTOA LRP2 KCNU1 XPO4 SLK RAB40B SOX6 TMEM164 CPSF3 TSPEAR ZSWIM5 DNAJC6 RAB27A ADARB2 HADH ANO4 PHACTR1 TNRC6B UBR1 PAGR1 CTCF PREX2 BACH2 PPP3CC ACAA1 SHC4 DLAT WDR72 CLCN5 MACROD2 COG5 EFCAB13 SLC25A31 VMP1 FAM135A RGS17 PITPNM3 DOP1B SCAPER SGPP2 ARID4B NBEA SLC5A9 IL27RA TOGARAM2 PIK3R6 MLPH ZFP1 VPS54 ATG5 CYSLTR1 NCALD VPS26C DCLK2 SHOC1 TPMT FANCI ATRN GALNT17 CA10 GRM1 TMEM42 OSBPL9 VWA3B HMCN2 PIEZO1 ATXN7 DROSHA GABRB3 PALS2 SWAP70 ILRUN GPR173 PLCB4 LOXHD1 RIMS2 TBC1D31 RC3H2 GPC5 RAB3GAP2 CEMIP2 SEZ6L ZNF638 GPC6 PUS7 CFAP61 EPHA10 AKR1D1 PLCB1 RPS6KA2 WDR43 PIH1D2 DST CRISPLD2 CLMN TSNAXIP1 DPY19L1 JAKMIP3 CLCA1 ASH1L ARMC2 AKIRIN1 HMCN1 PLCE1 LMTK2 TOM1L1 ZNF577 MEGF6 NUP155 NUP214 COL19A1 HDAC4 COL6A1 RTN1 ADGRG7 DOCK4 CDC42BPA SMC1A ZMAT3 OPA3 NKAIN2 RCBTB1 PMFBP1 CLSTN2 PDE8B DSCAM ZWILCH COL24A1 NWD2 NTNG1 MEF2C ANKRD28 CEP350 USP22 ANK1 MTSS1 NEXMIF NRDE2 AIG1 CECR2 XPNPEP3 TMC2 SLC16A10 MTRF1 SYT9 DNAJC11 ANKRD16 UBE2R2 DACH1 CDK8 TBC1D2 VIPR2 PRORP PLD5 POLR2B ATRX CDH10 IKZF3 SDHB FGF20 ACE2 TNR ERC2 CGNL1 MCTP2 WDR11 CYB5R4 CHCHD6 ZCCHC17 FRMD5 ZNHIT3 CRTAP TPX2 ATE1 CDKAL1 TANC1 SLC30A7 SF3B6 MCOLN2 DECR1 SLC44A1 SLC35A3 AGBL3 PLCXD3 PRMT7 NARS2 PRKD1 DENND1B SMOC2 SETBP1 STAC2 SLC26A9 KCTD9 WDR70 CAMK1D GPAT3 LNPEP IBTK AMBRA1 FAM133A ARHGAP18 STAC ZMYND11 TCF7L2 RNF111 HPS3 PRMT3 HLA-DRA SPNS3 FKBP5 KRT23 TMEM132B NUPR1 GABRR2 PEAK1 TRPC4 TTC7B TRMT10B ABLIM1 FMN1 HLCS DACH2 LDAH ELAPOR2 DEUP1 APBA1 NEK7 POMP GPD2 PPM1L METTL24 SUMF1 DLC1 DCT BTRC ERMARD UNC5D CFAP410 RRAGD TBX19 DNM3 LIFR PAWR FHAD1 COL4A1 NTM B4GALNT3 MMP24 MRPS18C CDC14A SASH1 KCNIP4 PTPN21 MAP3K19 ITIH5 STXBP6 TRPM3 RPH3A BRINP3 CRYBG3 PSD3 ADCY2 FRRS1 ABTB3 FAM193A ODAD2 PPM1H TMEM150C BRCC3 TMEM138 MAP2K2 ZNF804A CYP39A1 ZNF385B FGFR1 FANCC MSH3 ARSB KCNG3 DENND11 UBE2O NOL11 TNRC18 CACNA1S ALDH18A1 CELSR1 FRAS1 EIF3I PPA2 LHFPL1 SOX5 EFCAB10 OAS1 EXOSC7 SMAD9 TERB1 IGFBP7 NSF ATAD5 NCAM1 ADAMTS12 POGLUT1 LRCH1 LARP4 SCN3A PPP2R2B GRID2 MYO3B C2 PTPRQ HIPK3 GOPC PDK3 GIPC2 BLTP3B NPFFR1 GABARAPL2 SLIT3 SRP68 FUT2 PARD3 MFHAS1 SUSD4 DNAJC24 CERS6 JMY WFDC1 STK4 DMXL1 TTC12 POLR2G SBF2 AKAP10 BLVRA AKT3 ABCA3 COL14A1 NDE1 GADL1 USP8 INTS6L LHPP BTBD7 NRG4 EIF4E3 ITGAM PLXDC2 GRM5 ESYT2 CENPP TMPRSS11A ATP2B2 MGAM2 SLC16A9 SHROOM4 DAPK1 MAST2 AFF3 C14orf132 FAM20A PRDM5 DLD ABCC8 CHRNA5 ARMH3 PNPLA8 KRT7 PARD3B MAOB MYO18B CREB5 GPRC5A TMC7 NXPE3 GPATCH2 M6PR TEAD1 CDKL3 RPTOR SNX10 DCDC2C HPSE2 SLC9A7 XKR5 HAO1 GLRA2 CD274 SLC25A21 UNC13C SPON1 PAPPA2 MRPL45 FAM222B IFT80 ARHGEF28 AK5 SYT16 EVC PAK5 LIMD1 HS3ST4 RIMBP2 REV3L SCUBE3 TMEM71 PPP2R2A SLC12A2 ADAMTS18 CSMD3 MAP4 RAB39A LGMN OSGEPL1 CLCC1 SLC38A7 HHAT SCN7A XKR6 SLF2 CSTPP1 MAP3K20 EBF4 STOM LRRC7 GARS1 STAMBPL1 ZNF18 TRPM7 GABRA3 STRIP2 PLXNA4 SETD5 OVOL2 CYFIP2 SEMA3C HPCAL4 MED25 CAMTA1 ADCY10 OPALIN PDE7A DAB1 GLCE HMBOX1 GABRG3 EPM2A RASGRP1 IL6R KDM3B SOX30 CDH12 EIF2B2 MAP2K5 SYT1 MAP3K4 RBPMS ADAM12 FSD2
